Paper: PMC6379087
Gene lists read by software from the paper's tables and supplementary files (Rummagene). Names were converted to human gene symbols, whatever the organism studied; row order is not kept.

Column: mv-v25-47.nxml--EnsemblGene_ID
Caption: 60 ˚C for 1 min. The genes investigated in this study are listed in **Table 1**  List of genes assessed in gene expression studyENSG00000087088ENSG00000132693ENSG00000164305ENSG00000117984ENSG00000233276ENSG00000106211ENSG00000111537ENSG00000113083ENSG00000100030ENSG00000112062ENSG00000007171ENSG00000116044ENSG00000142168ENSG00000112096ENSG00000137462
Genes (14): HSPB1, GPX1, IFNG, NFE2L2, LOX, CTSD, CASP3, TLR2, NOS2, MAPK1, SOD1, MAPK14, BAX, CRP
